Gene lists read by software from the paper's tables and supplementary files (Rummagene). Names were converted to human gene symbols, whatever the organism studied; row order is not kept.

Genes (6): CRP, IL10, IL17A, IL2, IL4, IL6
Column: tcr-09-04-2378.nxml--Variable
Caption: value was 0.275 mg/L, and the sensitivity and specificity were 0.846 and 0.520, respectively (**Table 2**)  Analysis for the optimal cutoff point of CRP, ferritin, LDH, and cytokines in serumLDHCRPFerritinIL-2IL-4IL-6IL-10IL-17ATNF-αIFN-γ

Paper: PMC8798300
